Paper: PMC6160712
Gene lists read by software from the paper's tables and supplementary files (Rummagene). Names were converted to human gene symbols, whatever the organism studied; row order is not kept.

Column: MGG3-6-785.nxml--Unnamed_0
Caption: XY DSD phenotype were found in the WES data of both patients including SRY, TCF2**1**  Variants found by whole exome sequencing in genes known to be related in 46, XX and 46, XY DSD for both patientsLEPRHetHomPBX1FBLN2
Genes (25): NOBOX, RXFP2, ZFPM2, DMRT1, NR5A1, BMP15, LHX4, KISS1, CYP21A2, FGFR2, SRD5A1, CYP11B1, FGF9, AKR1C4, PROP1, MAMLD1, WWOX, INSL3, POR, HHAT, FBLN2, FSHR, HSD17B3, MAP3K1, AMH

Column: MGG3-6-785-s001.docx-0-AKR1C1
Caption: DSD in general, was used to further screen the WES data (Supporting information Table **S1**)  Click here for additional data file
Genes (10): ATRX, AKR1C4, CBX2, ARX, AMHR2, AKR1C2, CHD7, BMP15, AR, AMH

Column: MGG3-6-785-s001.docx-0-CTNNB1
Caption: DSD in general, was used to further screen the WES data (Supporting information Table **S1**)  Click here for additional data file
Genes (9): DHCR7, DHH, CYP21A2, CYP11B1, NR0B1, CYP19A1, CYP11A1, CYP17A1, CYB5A

Column: MGG3-6-785-s001.docx-0-DMRT1
Caption: DSD in general, was used to further screen the WES data (Supporting information Table **S1**)  Click here for additional data file
Genes (9): FGF8, EMX2, EMX1, CCNQ, FKBP4, FGFR1, ZFPM2, FGF9, FBLN2

Column: MGG3-6-785-s001.docx-0-FOXL2
Caption: DSD in general, was used to further screen the WES data (Supporting information Table **S1**)  Click here for additional data file
Genes (8): HESX1, HOXA13, GATA4, FSHR, HSD17B3, HSD17B1, KISS1R, HHAT

Column: MGG3-6-785-s001.docx-0-HSD3B2
Caption: DSD in general, was used to further screen the WES data (Supporting information Table **S1**)  Click here for additional data file
Genes (10): ANOS1, INSL3, LEP, KISS1, LHX1, LHX4, RXFP2, LEPR, LHCGR, LHX3

Column: MGG3-6-785-s001.docx-0-LHX9
Caption: DSD in general, was used to further screen the WES data (Supporting information Table **S1**)  Click here for additional data file
Genes (9): NR0B1, NR5A1, NR5A2, NSMF, POR, PBX1, MAMLD1, MAP3K1, NOBOX

Column: MGG3-6-785-s001.docx-0-PROK2
Caption: DSD in general, was used to further screen the WES data (Supporting information Table **S1**)  Click here for additional data file
Genes (10): PSMC3IP, SEMA3A, SOX3, SOX9, RSPO1, PROP1, PROKR2, SOX2, SOX8, SRD5A1

Column: MGG3-6-785-s001.docx-0-SRD5A2
Caption: DSD in general, was used to further screen the WES data (Supporting information Table **S1**)  Click here for additional data file
Genes (7): WT1, WWOX, WNT4, STAR, WDR11, TSPYL1, SRY
